Paper: PMC8489530
Gene lists read by software from the paper's tables and supplementary files (Rummagene). Names were converted to human gene symbols, whatever the organism studied; row order is not kept.

Column: zcab039.pdf-0-Unnamed_0
Genes (18): CBX2, CBX4, CBX6, CBX7, CBX8, KDM2B, PCGF1, PCGF3, PCGF5, PCGF6, PHC1, PHC2, PHC3, PRC1, SCMH1, SCML1, SCML2, SCML4

Column: zcab039.pdf-0-PDB_structures
Genes (14): CBX2, CBX4, CBX6, CBX7, CBX8, KDM2B, PCGF1, PCGF5, PCGF6, PHC1, PHC3, RNF2, SCMH1, SCML2
